Gene lists read by software from the paper's tables and supplementary files (Rummagene). Names were converted to human gene symbols, whatever the organism studied; row order is not kept.

Genes (7): SF3B1 BAP1 CYSLTR2 MBD4 GNAQ GNA11 PLCB4
Column: 12885_2021_Article_8788.nxml--Gene
Caption: factor targets of the differentially expressed MMPs using TRRUST DATABASE. MMP1, MMP2, MMP9, MMP11, MMP1**4**  Transcription factors of the differentially expressed MMPsMAZETV4SRFETS2STAT3KLF8RELANFKB1SNAI2NFKBIAJUNSP1TWIST1FOSPPARGTFAP2AETS1TP53

Genes (18): FOS TFAP2A MAZ ETV4 KLF8 TWIST1 TP53 STAT3 JUN RELA NFKBIA NFKB1 ETS1 PPARG SNAI2 SRF SP1 ETS2
Column: 12885_2021_Article_8788.nxml--Key_TF

Paper: PMC8482640
